Source: Rummagene, which extracts columns of genes from supplementary tables. Genes are given as human symbols even where the study used another organism, and not in the table's order.

Genes (5): C2, C3, C4A, C5, PLEKHM1
Column: NIHMS2042160-supplement-Supplementary_Material.pdf-12-Unnamed_0

Paper: PMC11807745
